Gene lists read by software from the paper's tables and supplementary files (Rummagene). Names were converted to human gene symbols, whatever the organism studied; row order is not kept.

Genes (27): CASP5 CHMP4B GSDME CHMP2B CHMP3 CHMP6 IL1B IL1A IL18 BAK1 IRF2 ELANE BAX CHMP4A CHMP7 TP63 GSDMD GZMB HMGB1 CASP1 TP53 CHMP4C IRF1 CASP4 CASP3 CHMP2A CYCS
Column: 12920_2023_1552_MOESM1_ESM.xls-Sheet1-Supplemental_Table_1_Pyroptosis_related_genes
Caption: organism as “homo sapiens”, 27 PRGs were acquired from the MSigDB Database (Additional file **1**)  Additional file 1: Table S1. Pyroptosis related genes

Paper: PMC10276470
